Source: Rummagene, which extracts columns of genes from supplementary tables. Genes are given as human symbols even where the study used another organism, and not in the table's order.

Genes (9): BMAL1, CLOCK, CRY2, PER3, PER1, PER2, GAPDH, CRY1, IL6
Column: ijms-24-09309.nxml--Target_GenBank_Accession_Number

Paper: PMC10253532
